Gene lists read by software from the paper's tables and supplementary files (Rummagene). Names were converted to human gene symbols, whatever the organism studied; row order is not kept.

Genes (12): KRT8, RTL3, RTL8C, PEG10, RTL1, RTL6, RTL4, RTL5, RTL9, RTL8A, RTL8B, LDOC1
Column: biomolecules-16-00161.nxml-Table_1-SIRH_RTL_Genes

Genes (11): RTL6, LDOC1, PEG10, RTL8A, RTL5, RTL3, RTL1, RTL8C, RTL9, RTL4, RTL8B
Column: biomolecules-16-00161.nxml-Table_1-Official_Name

Genes (7): LDOC1, RTL4, RTL9, RTL3, RTL1, RTL6, RTL5
Column: biomolecules-16-00161.nxml-Table_1-Aliases

Paper: PMC12839241
